Source: Rummagene, which extracts columns of genes from supplementary tables. Genes are given as human symbols even where the study used another organism, and not in the table's order.

Genes (17): GPX1, GPX2, GPX3, GPX4, SELENOF, SELENOH, SELENOK, SELENOM, SELENON, SELENOO, SELENOP, SELENOS, SELENOT, SELENOW, TXNRD1, TXNRD2, TXNRD3
Column: 41467_2025_62986_MOESM7_ESM.xlsx-Figure_4-Figure_4G

Genes (11): DIO3, GPX2, GPX3, GPX4, SELENOP, SELENOS, SELENOT, SELENOV, SELENOW, TXNRD1, TXNRD2
Column: 41467_2025_62986_MOESM7_ESM.xlsx-Figure_6-Figure_6B

Paper: PMC12394591
